Paper: PMC4118176
Gene lists read by software from the paper's tables and supplementary files (Rummagene). Names were converted to human gene symbols, whatever the organism studied; row order is not kept.

Column: jcmm0017-1173.pdf-3-Table_4_Difference_of_degrees_between_the_DCM_GenRelNet_and_Control_GenRelNet
Genes (20): NR2F1 HAUS2 ITGA8 MEGF10 RPS6KL1 NCAN COL8A2 TIRAP TXNDC2 IGFBP2 ENPP1 PLK1 DCBLD1 INTS13 TPRA1 C14orf132 ASCL2 WHAMM RYR1 STX10
